Gene lists read by software from the paper's tables and supplementary files (Rummagene). Names were converted to human gene symbols, whatever the organism studied; row order is not kept.

Genes (18): HDAC6, SIRT1, SIRT7, SIRT3, KAT2B, HDAC9, KAT8, HDAC8, HDAC1, SIRT6, KAT2A, HDAC5, HDAC4, HDAC3, KAT6A, HDAC2, SIRT2, HDAC11
Column: MCO2-6-e70159.nxml-TABLE_2-Enzymes

Paper: PMC11959162
